Paper: PMC12181345 (part 1 of 2)
Gene lists read by software from the paper's tables and supplementary files (Rummagene). Names were converted to human gene symbols, whatever the organism studied; row order is not kept.

Column: 41419_2025_7776_MOESM2_ESM.docx-0-Gene_symbol
Genes (9): APC, DDX5, DHX15, IL10, IL6, INO80, PRKAR1A, PUM2, SP3

Column: 41419_2025_7776_MOESM4_ESM.xlsx-S3_ARNTL-correlated_genes-Genes
Genes (990): AAGAB, ABCD3, ABHD13, ABHD17B, ABI1, ACBD3, ACTR2, ACVR1, ADAR, ADNP2, AFF1, AFF4, AFTPH, AGFG1, AGGF1, AGL, AGO4, AHCYL1, AHCYL2, AKAP10, AKAP11, AKAP13, AKAP9, ALG2, ALG9, ANKEF1, ANKFY1, ANKHD1, ANKIB1, ANKMY2, ANKRA2, ANKRD13A, ANKRD13C, ANKRD17, ANKRD28, ANKRD40, ANKRD50, ANKRD52, ANO6, AP1G1, AP3B1, AP4E1, AP5M1, APAF1, APC, APH1B, APOOL, AQR, ARCN1, ARF3, ARFGEF2, ARFIP1, ARHGAP5, ARHGEF12, ARID4B, ARIH1, ARK2N, ARL15, ARL5A, ARL6IP5, ARMCX3, ARPP19, ARRDC3, ASB7, ASB8, ASCC3, ASH1L, ASXL2, ATF1, ATF2, ATG16L1, ATG2B, ATG4A, ATG4C, ATP2A2, ATP2C1, ATP6V1A, ATP7A, ATRX, ATXN1, ATXN7, AUH, BAG5, BAZ1B, BAZ2A, BAZ2B, BBX, BCL10, BCLAF1, BCOR, BDP1, BICRAL, BIRC2, BIRC6, BLOC1S6, BLTP1, BMPR2, BOD1L1, BRD10, BROX, BRPF3, BSDC1, BTBD1, BTBD10, BTBD7, C11orf58, C5orf24, CAB39, CALCOCO2, CAND1, CANX, CAP1, CAPN7, CAPRIN1, CAPZA1, CARNMT1, CASD1, CASP3, CASP8AP2, CAST, CAT, CBL, CBLL1, CCDC126, CCDC186, CCDC82, CCNDBP1, CCNG2, CCNK, CCNT1, CCPG1, CD46, CD59, CDC42SE2, CDC50A, CDK12, CDK17, CELF1, CEP104, CEP350, CEP57, CEP97, CERT1, CFLAR, CGGBP1, CHAMP1, CHD2, CHD9, CHIC1, CHM, CHST15, CHTF8, CHUK, CLCN3, CLIP1, CLIP4, CLMN, CLPX, CMTR2, CNOT4, CNOT6, CNOT6L, CNOT9, CNST, COG3, COG5, COG6, COPB1, COQ10B, CPEB4, CPSF2, CPSF7, CRADD, CREB1, CREB3L2, CREBBP, CREBL2, CREBRF, CRTC3, CS, CSNK1A1, CTCF, CTNNB1, CTNND1, CTR9, CUL3, CUL5, CYB5R4, CYLD, DAZAP2, DBT, DCAF12, DCAF17, DCAF5, DCTN4, DCUN1D4, DDI2, DDX3X, DDX5, DDX59, DDX6, DENND1B, DENND4A, DENND4C, DENND5A, DHX15, DHX29, DIAPH1, DICER1, DIP2B, DIS3, DLAT, DLD, DMXL1, DNAJB14, DNAJB6, DNAJC13, DNAJC16, DNAJC27, DNAJC3, DOCK10, DOCK9, DOP1A, DPP8, DTWD2, DYNC1LI2, DYRK1A, EAF1, ECPAS, EDEM1, EDEM3, EEA1, EFCAB14, EHF, EIF2AK3, EIF4G2, ELF1, ELF2, ENPP4, ENTPD4, EP300, EPC2, EPG5, EPS15, ERBIN, ERCC4, ERCC6, ERCC6L2, ERLEC1, ESYT2, ETAA1, ETV6, EVI5, EXOC1, EXOC5, EXOC6B, EXOC8, FAABTP, FAF2, FAM114A2, FAM13B, FAM199X, FAM3C, FAM76A, FAM76B, FAR1, FBXL17, FBXL3, FBXL4, FBXL5, FBXO3, FBXO33, FBXO34, FBXO38, FBXO7, FBXO9, FBXW11, FBXW2, FCHO2, FEM1B, FEM1C, FHIP1B, FKBP15, FKTN, FNBP1L, FNIP1, FPGT, FRS2, FUBP3, FYCO1, G3BP2, GABPA, GANC, GAPVD1, GATAD2B, GCC1, GCC2, GDAP2, GIGYF2, GIN1, GIT2, GLE1, GLYR1, GMCL1, GNAQ, GNG12, GOLGA1, GOLGA3, GOLM2, GOSR1, GPATCH11, GPATCH8, GPBP1L1, GPD2, GPR107, GPR180, GSKIP, GSPT1, GSTCD, GTF2H1, GTF3C4, HAPSTR1, HAUS2, HAUS3, HBP1, HCFC2, HEATR5B, HECA, HECTD4, HERC1, HERPUD2, HIF1A, HIP1, HIPK1, HIPK3, HIVEP1, HNRNPH2, HPS5, HSD17B12, HSD17B4, HYCC2, ICE2, IDH3A, IDS, IFNAR1, IFNGR1, IKZF2, IKZF5, IL6ST, INIP, INO80, INO80D, INTS6, INVS, IPO7, IPO8, IPPK, IQGAP1, IRAK4, IREB2, IRF2, ITCH, ITFG1, ITSN2, JAK2, JKAMP, JRKL, KANSL1, KBTBD2, KBTBD3, KCTD10, KDM2A, KDM3B, KDM4C, KDM6A, KDM7A, KDSR, KIAA0232, KIAA0586, KIAA1191, KIAA1671, KIF13A, KIF16B, KIF2A, KIFBP, KLF13, KLF3, KLHL2, KLHL20, KLHL27, KLHL28, KMT2C, KPNA1, KPNA3, KPNA6, KRR1, LACC1, LAMP2, LANCL1, LARP4, LATS1, LEMD3, LEPROT, LIG4, LIMA1, LIMD1, LIN7C, LMBRD1, LMBRD2, LNPK, LNX2, LRRC40, LRRC57, LRRC8B, LRRFIP1, LTN1, LUC7L2, LUZP1, LYN, LYRM2, LYSMD3, MACF1, MACO1, MADD, MAGI3, MAGT1, MAML1, MAN1A2, MAP2K4, MAP3K1, MAP3K2, MAPK1, MAPK14, MAPK1IP1L, MAPK6, MAPK9, MARVELD2, MAT2B, MAX, MBIP, MBNL1, MCFD2, MED13L, MED17, MEF2A, MEF2D, MEGF9, METTL14, MEX3C, MFAP3, MFN2, MFSD1, MFSD6, MFSD8, MGA, MIDEAS, MIER1, MIER3, MINDY2, MKLN1, MMGT1, MOB1A, MOB4, MON2, MORC3, MOSPD2, MPZL3, MRTFB, MTF1, MTM1, MTMR1, MTMR6, MTO1, MTX3, MYCBP2, MYLIP, MYO5C, MYO9A, N4BP1, NAA35, NBR1, NCBP1, NCK1, NCKAP1, NCOA1, NCOA4, NECAP1, NEK4, NEK7, NFE2L2, NFKB1, NHLRC3, NIPA2, NIPAL3, NMD3, NPAT, NPEPPS, NPTN, NR1D2, NR2C1, NR2C2, NRIP1, NSD1, NSF, NSUN3, NUB1, NUFIP2, NUMB, NUP160, NUP58, NUP98, OCLN, OCRL, OSBP, OSBPL8, OTUD4, PABIR1, PAFAH1B1, PAFAH1B2, PALS1, PARP4, PAWR, PCNX1, PDCD6IP, PDE12, PDIK1L, PDPK1, PDS5A, PDS5B, PER2, PEX13, PGGT1B, PHF2, PHLPP2, PI4K2B, PICALM, PIGN, PIK3C2A, PIK3C3, PIK3R4, PIKFYVE, PIP4K2C, PJA2, PKN2, PLAA, PLEKHA2, PLEKHA3, PLEKHA7, PLEKHB2, PLEKHF2, PNPLA8, POLK, POLR2B, POT1, PPARA, PPFIA1, PPIP5K1, PPM1A, PPP1R12A, PPP1R15B, PPP1R3D, PPP2CA, PPP2CB, PPP2R5E, PPP3CA, PPP3R1, PPP4R2, PPP4R3A, PPP6C, PPTC7, PRDM10, PRDM2, PREPL, PRKAA1, PRKAR1A, PRPF40A, PRR14L, PRRC1, PRRC2B, PSEN1, PSMD5, PTAR1, PTBP3, PTPN1, PTPN11, PTPN9, PUM1, PUM2, PURA, PWWP2A, PXN, QRICH1, QSER1, RAB10, RAB11A, RAB14, RAB18, RAB1A, RAB21, RAB22A, RAB27A, RAB28, RAB2B, RAB33B, RAB3GAP1, RAB7A, RAB8B, RABL3, RAD23B, RALGAPA2, RALGAPB, RALGPS1, RANBP6, RANBP9, RAP1A, RAPGEF2, RAPGEF6, RASA1, RBAK, RBBP4, RBBP5, RBL2, RBM12, RBM18, RBM26, RBM27, RC3H1, RCAN3, RCBTB1, RCHY1, RELCH, REV1, RFC1, RFFL, RHBDD1, RHOT1, RIC1, RIC8A, RIC8B, RIF1, RIMOC1, RIOK3, RIPK1, RIT1, RLIM, RNASEL, RNF103, RNF11, RNF111, RNF14, RNF141, RNF38, RNF4, RNF6, RO60, ROCK1, ROCK2, RORA, RP2, RRAGC, RRM2B, RSBN1, RSBN1L, RTN4, RUFY2, SACM1L, SBF2, SCAF11, SCAF8, SCAMP2, SCD5, SCRN3, SCYL2, SDCBP, SDE2, SEC22B, SEC23B, SEC24A, SEC24B, SECISBP2L, SEL1L, SELENOT, SENP8, SEPSECS, SEPTIN11, SEPTIN7, SEPTIN8, SERINC1, SERTAD2, SETD3, SETD7, SETDB2, SETX, SF1, SGMS2, SH2B3, SH3GLB1, SHOC2, SIK2, SIN3A, SKIC3, SLAIN2, SLC10A7, SLC12A6, SLC25A24, SLC25A30, SLC25A40, SLC25A46, SLC30A5, SLC30A7, SLC31A1, SLC35A3, SLC35A5, SLC35D1, SLC71A1, SLC9D1, SLFN5, SLMAP, SLU7, SLX4IP, SMAD1, SMAD2, SMAD4, SMAD5, SMARCA5, SMC5, SMCR8, SMG1, SMIM14, SNAP23, SNAP29, SNAPC3, SNX1, SNX13, SNX14, SNX18, SNX19, SNX30, SNX4, SNX6, SOCS4, SOCS5, SOCS6, SON, SOS2, SP1, SP2, SP3, SP4, SPEN, SPIN1, SPOPL, SPPL2A, SPRED1, SPRING1, SPTLC1, SPTY2D1, SREK1, SRFBP1, SSH1, ST8SIA4, STAG2, STAM2, STARD13, STARD3NL, STAT3, STIM1, STK24, STRN, STRN3, STX12, STX17, STXBP3, SUDS3, SUSD6, SWAP70, SYNJ1, SYNJ2BP, SYNRG, SYPL1, TAB3, TADA2B, TANC1, TAX1BP1, TBC1D15, TBC1D19, TBCEL, TBK1, TC2N, TCHP, TCP11L2, TEAD1, TENT2, TEP1, TEX261, TGFBR1, TGFBR2, TGOLN2, THAP5, THRAP3, TIMM10B, TIPARP, TJP1, TLCD4, TLK1, TM2D1, TM9SF2, TMBIM6, TMED5, TMED7, TMED8, TMEM127, TMEM135, TMEM167B, TMEM184C, TMEM245, TMEM33, TMEM59, TMEM87A, TMEM87B, TMEM9B, TMF1, TMOD3, TMTC3, TNKS2, TNPO1, TOB2, TOP1, TOPORS, TOR1AIP1, TOR1AIP2, TOX4, TP53INP1, TPP1, TRAF6, TRAFD1, TRANK1, TRAPPC10, TRAPPC11, TRAPPC13, TRAPPC8, TRIM21, TRIM23, TRIM33, TRIM34, TRIM5, TRIM68, TRIP11, TRIP12, TRMT2B, TRPM7, TSG101, TSPYL1, TSTD2, TTBK2, TULP4, TXLNA, TYW5, UBA6, UBE2A, UBE2D3, UBE2G1, UBE2H, UBE2J1, UBE2K, UBE2Q2, UBE2W, UBE3A, UBE3B, UBE3C, UBE4A, UBL3, UBLCP1, UBN1, UBQLN1, UBQLN2, UBR1, UBR3, UBXN2B, UBXN4, UEVLD, UFL1, UGP2, UHMK1, UHRF2, UNC50, USF3, USO1, USP12, USP15, USP16, USP37, USP38, USP42, USP46, USP47, USP8, UTP14C, UTP15, VAMP7, VANGL1, VAPB, VCPIP1, VEZF1, VEZT, VPS13A, VPS13C, VPS26C, VPS36, VPS37A, VPS4B, VPS50, WAC, WASHC4, WASL, WDFY1, WDFY3, WDR20, WDR26, WDR36, WDR44, WDR7, XIAP, XRN1, YAF2, YAP1, YIPF5, YIPF6, YPEL5, YTHDC1, YTHDF3, ZBED5, ZBTB1, ZBTB11, ZBTB26, ZBTB33, ZBTB38, ZBTB4, ZBTB41, ZBTB43, ZBTB6, ZC3H7A, ZCCHC2, ZCCHC4, ZDHHC17, ZDHHC20, ZDHHC21, ZDHHC5, ZFAND3, ZFAND6, ZFP91, ZFR, ZFX, ZFYVE16, ZMYM2, ZMYM6, ZNF106, ZNF107, ZNF12, ZNF143, ZNF148, ZNF24, ZNF254, ZNF268, ZNF281, ZNF318, ZNF347, ZNF41, ZNF430, ZNF451, ZNF500, ZNF510, ZNF609, ZNF625, ZNF641, ZNF654, ZNF664, ZNF680, ZNF689, ZNF746, ZNF770, ZNF782, ZNF791, ZNF800, ZNF81, ZNFX1, ZSCAN20, ZSWIM6, ZXDB, ZYG11B

Column: 41419_2025_7776_MOESM5_ESM.xlsx-S4_target_genes_of_ARNTL-Gene_id
Genes (434): ABHD2, ACAP3, ACOX1, ADAM8, ADAMTS1, ADAMTS12, ADAT2, ADTRP, AFAP1, AGPAT4, AIG1, AIMP2, ALDH1A2, ALDH3B1, ANGPT1, ANKRD1, ANKRD11, ANKRD12, ANXA11, AOPEP, AP5S1, APEX1, ARMH1, ASAP1, ASPH, ASPSCR1, ASS1, ATG3, ATIC, ATOX1, ATP1A2, ATP6V0A1, ATP6V1C1, ATXN2, AVPI1, AXL, BACH1, BAZ2B, BCKDHA, BCL2, BHLHE40, BHLHE41, BIRC3, BLOC1S3, BOP1, BORCS6, BRD2, CA11, CACNA1H, CALHM5, CAMKK1, CASC3, CBFA2T2, CBX3, CCDC24, CCDC25, CCDC32, CCDC61, CCDC85B, CCL20, CCN1, CCS, CD22, CDC25B, CDC42EP3, CDK4, CENPP, CENPU, CEP95, CFAP45, CFDP1, CHD3, CHRAC1, CIPC, CLIC3, CLN6, COL17A1, COMMD8, COPS7A, CORO7, CORO7-PAM16, CPEB1, CPLX3, CRY1, CRY2, CRYBG2, CSRP3, CTC1, CTPS1, CTTN, CUTA, CYP51A1, CYRIB, DBP, DCAF6, DDIT3, DDIT4, DDX5, DDX59, DLG2, DPYSL3, DUSP7, EGFLAM, EIF3B, EIF3E, EIF5A2, ELMO1, EMP1, ENKUR, ENO1, ENPP2, ENTREP3, EPB41, ERAP2, ERP29, ESCO2, ETV4, EXOSC5, FAM117B, FAM76A, FBXO31, FER1L6, FHL2, FKBP5, FLCN, FLOT1, FMN1, FN1, G3BP1, GABARAPL2, GAK, GARS1, GBE1, GET4, GGA2, GLS, GMFB, GNPDA1, GRB2, GRHL2, GSE1, GTF3A, H3-3B, HDDC2, HERC3, HES1, HHAT, HIF1A, HIRA, HLA-DMA, HLF, HNRNPA2B1, HNRNPL, HPS4, HSF1, HSPB1, HSPBAP1, IER3, IFT38, IGF1R, IGSF8, IL17RD, ILF3, INO80, INTS1, INTS9, IQGAP2, ITPR1, ITPRIPL2, KAT5, KDM7A, KHDRBS1, KHDRBS3, KHK, KLF10, KLF11, KLF7, KLF9, KLHDC4, KLHL38, KLRG1, KLRK1, KPNA3, KTN1, LAG3, LAMA1, LAMP1, LDHA, LEPR, LEPROT, LIMCH1, LIN54, LIPT1, LRFN4, LRIG1, LRIG3, LSMEM1, LTBP1, LY6K, M6PR, MACROD2, MAD1L1, MAGI1, MAP1LC3B, MAP2K7, MAPK6, MARVELD1, MAZ, MBTD1, MCCC2, MDH1, MED24, MGA, MICAL2, MICU1, MMRN2, MOB2, MOB3B, MOK, MPC2, MRPL40, MT2A, MTCH2, MTHFD1L, MXI1, MYL12A, MYO9A, N4BP1, NAA38, NBAS, NBPF1, NDRG1, NDUFV3, NEURL1, NKIRAS1, NME1, NME1-NME2, NNMT, NOCT, NOL8, NPM1, NPTN, NR1D1, NR1D2, NR6A1, NRDC, NREP, NUP214, OARD1, OGA, OSBPL1A, OSGEP, OSGIN1, OTUD1, PAICS, PARN, PARP10, PC, PCMTD1, PDHB, PDP2, PELI2, PER1, PER2, PER3, PEX3, PFAS, PHKG2, PI4KA, PIK3IP1, PIP4P1, PIPOX, PITPNB, PKP1, PLAAT1, PLB1, PLCH1, PLCXD2, PLD6, PLEKHG4, PMS2, PNP, POLI, POLR2L, PPAT, PPFIA4, PPM1A, PPP1R11, PPP1R3C, PPP2R3C, PRKCE, PRKCH, PRORP, PRPF39, PTBP1, PTGR2, PTK2, PTP4A3, PTPRM, PUM2, QKI, RAB1B, RAD51B, RAD9A, RALGDS, RASSF1, RBPJ, RCOR3, RELL1, RFESD, RIMOC1, RLF, RNF24, RNF43, RORC, RPA3, RPL18, RPS6KA1, RPSA, RRAGC, S100A10, S100A6, SAMD4A, SAP30BP, SASH1, SCAF11, SEL1L2, SENP8, SEPTIN11, SEPTIN9, SERPINE1, SH2D4A, SIRT1, SLA, SLC12A7, SLC1A3, SLC20A1, SLC25A13, SLC2A4RG, SLC30A1, SLC35A5, SLC35C1, SLC39A1, SLC49A4, SLC4A1AP, SMAD3, SNAP29, SNRPE, SNTB1, SNX12, SNX8, SOX12, SPHK2, SPOUT1, SPRED2, SPTBN4, SRRM1, SSPN, SSUH2, ST3GAL6, STAT1, STK40, SYN3, SYNGAP1, SYNRG, SYT14, TANK, TBL1X, TBL1XR1, TCERG1, TCP11, TEF, TEN1, TENM2, TFB1M, TG, TGFBI, THAP7, THNSL1, THRA, TIMM22, TIPARP, TLE6, TLN2, TM4SF1, TMEM107, TMEM116, TMEM185B, TMEM50A, TMEM71, TPRG1, TRABD2A, TRAP1, TRAPPC3L, TRAPPC6A, TSGA10, TSPAN4, TUBGCP6, TXNIP, TXNL1, UBC, UBE2R2, UNC93B1, UNK, USP36, UTP18, VAC14, VAMP2, VPS26A, VPS41, VRK3, VSTM4, WASHC5, WDPCP, WFDC3, WNK1, WSB2, YARS2, YBX1, YBX3, YPEL5, ZBED6, ZBTB14, ZBTB38, ZC3H11A, ZCCHC2, ZFAND3, ZFAT, ZFTRAF1, ZNF175, ZNF292, ZNF395, ZNF473, ZSCAN31

Column: 41419_2025_7776_MOESM5_ESM.xlsx-S4_target_genes_of_ARNTL-Gene_name
Genes (446): ABHD2, ACAP3, ACOX1, ADAM8, ADAMTS1, ADAMTS12, ADAT2, ADTRP, AFAP1, AGPAT4, AIG1, AIMP2, ALDH1A2, ALDH3B1, ANGPT1, ANKRD1, ANKRD11, ANKRD12, ANXA11, AOPEP, AP5S1, APEX1, ARMH1, ASAP1, ASPH, ASPSCR1, ASS1, ATG3, ATIC, ATOX1, ATP1A2, ATP6V0A1, ATP6V1C1, ATXN2, AVPI1, AXL, BACH1, BAZ2B, BCKDHA, BCL2, BHLHE40, BHLHE41, BIRC3, BLOC1S3, BOP1, BORCS6, BRD2, CA11, CACNA1H, CALHM5, CAMKK1, CASC3, CBFA2T2, CBX3, CCDC24, CCDC25, CCDC32, CCDC61, CCDC85B, CCL20, CCN1, CCS, CD22, CDC25B, CDC42EP3, CDK4, CENPP, CENPU, CEP95, CFAP45, CFDP1, CHD3, CHRAC1, CIPC, CLIC3, CLN6, COL17A1, COMMD8, COPS7A, CORO7, CORO7-PAM16, CPEB1, CPLX3, CRY1, CRY2, CRYBG2, CSRP3, CTC1, CTPS1, CTTN, CUTA, CYP51A1, CYRIB, DBP, DCAF6, DDIT3, DDIT4, DDX5, DDX59, DLG2, DPYSL3, DUSP7, EGFLAM, EIF3B, EIF3E, EIF5A2, ELMO1, EMP1, ENKUR, ENO1, ENPP2, ENTREP3, EPB41, ERAP2, ERP29, ESCO2, ETV4, EXOSC5, FAM117B, FAM76A, FBXO31, FER1L6, FHL2, FKBP5, FLCN, FLOT1, FMN1, FN1, G3BP1, GABARAPL2, GAK, GBE1, GET4, GGA2, GLS, GMFB, GNPDA1, GRB2, GRHL2, GSE1, GTF3A, H3-3B, HDDC2, HERC3, HES1, HHAT, HIF1A, HIRA, HLA-DMA, HLF, HNRNPA2B1, HNRNPL, HPS4, HSF1, HSPB1, HSPBAP1, IER3, IFT38, IGF1R, IGSF8, IL17RD, ILF3, INO80, INTS1, INTS9, IQGAP2, ITPR1, ITPRIPL2, KAT5, KDM7A, KHDRBS1, KHDRBS3, KHK, KLF10, KLF11, KLF7, KLF9, KLHDC4, KLHL38, KLRG1, KLRK1, KPNA3, KTN1, LAG3, LAMA1, LAMP1, LDHA, LEPR, LEPROT, LIMCH1, LIN54, LIPT1, LRFN4, LRIG1, LRIG3, LSMEM1, LTBP1, LY6K, M6PR, MACROD2, MAD1L1, MAGI1, MAP1LC3B, MAP2K7, MAPK6, MARVELD1, MAZ, MBTD1, MCCC2, MDH1, MED24, MGA, MICAL2, MICU1, MMRN2, MOB2, MOB3B, MOK, MPC2, MRPL40, MT-ATP6, MT-ATP8, MT-CO1, MT-CO2, MT-CO3, MT-CYB, MT-ND1, MT-ND2, MT-ND3, MT-ND4, MT-ND4L, MT-ND5, MT-ND6, MT2A, MTCH2, MTHFD1L, MXI1, MYL12A, MYO9A, N4BP1, NAA38, NBAS, NBPF1, NDRG1, NDUFV3, NEURL1, NKIRAS1, NME1, NME2, NNMT, NOCT, NOL8, NPM1, NPTN, NR1D1, NR1D2, NR6A1, NRDC, NREP, NUP214, OARD1, OGA, OSBPL1A, OSGEP, OSGIN1, OTUD1, PAICS, PARN, PARP10, PC, PCMTD1, PDHB, PDP2, PELI2, PER1, PER2, PER3, PEX3, PFAS, PHKG2, PI4KA, PIK3IP1, PIP4P1, PIPOX, PITPNB, PKP1, PLAAT1, PLB1, PLCH1, PLCXD2, PLD6, PLEKHG4, PMS2, PNP, POLI, POLR2L, PPAT, PPFIA4, PPM1A, PPP1R11, PPP1R3C, PPP2R3C, PRKCE, PRKCH, PRORP, PRPF39, PTBP1, PTGR2, PTK2, PTP4A3, PTPRM, PUM2, QKI, RAB1B, RAD51B, RAD9A, RALGDS, RASSF1, RBPJ, RCOR3, RELL1, RFESD, RIMOC1, RLF, RNF24, RNF43, RORC, RPA3, RPL18, RPS6KA1, RPSA, RRAGC, S100A10, S100A6, SAMD4A, SAP30BP, SASH1, SCAF11, SEL1L2, SENP8, SEPTIN11, SEPTIN9, SERPINE1, SH2D4A, SIRT1, SLA, SLC12A7, SLC1A3, SLC20A1, SLC25A13, SLC2A4RG, SLC30A1, SLC35A5, SLC35C1, SLC39A1, SLC49A4, SLC4A1AP, SMAD3, SNAP29, SNRPE, SNTB1, SNX12, SNX8, SOX12, SPHK2, SPOUT1, SPRED2, SPTBN4, SRRM1, SSPN, SSUH2, ST3GAL6, STAT1, STK40, SYN3, SYNGAP1, SYNRG, SYT14, TANK, TBL1X, TBL1XR1, TCERG1, TCP11, TEF, TEN1, TENM2, TFB1M, TG, TGFBI, THAP7, THNSL1, THRA, TIMM22, TIPARP, TLE6, TLN2, TM4SF1, TMEM107, TMEM116, TMEM185B, TMEM50A, TMEM71, TPRG1, TRABD2A, TRAP1, TRAPPC3L, TRAPPC6A, TSGA10, TSPAN4, TUBGCP6, TXNIP, TXNL1, UBC, UBE2R2, UNC93B1, UNK, USP36, UTP18, VAC14, VAMP2, VPS26A, VPS41, VRK3, VSTM4, WASHC5, WDPCP, WFDC3, WNK1, WSB2, YARS2, YBX1, YBX3, YPEL5, ZBED6, ZBTB14, ZBTB38, ZC3H11A, ZCCHC2, ZFAND3, ZFAT, ZFTRAF1, ZNF175, ZNF292, ZNF395, ZNF473, ZSCAN31

Column: 41419_2025_7776_MOESM6_ESM.xlsx-S5_INO80-correlated_genes-Genes
Genes (985): AAGAB, AASDH, ABCB7, ABCF2, ABHD17B, ABHD18, ABL1, ABRAXAS2, ACBD5, ACLY, ACTR8, ADAM10, ADAR, ADAT1, ADNP, ADNP2, AFF4, AFG2A, AFG2B, AGGF1, AGO4, AHCTF1, AKAP1, AKAP10, AKAP11, AKAP13, AKAP9, ALG9, ALMS1, AMMECR1L, ANAPC1, ANKFY1, ANKHD1-EIF4EBP3, ANKRA2, ANKRD13C, ANKRD17, ANKRD40, ANKRD52, ANO6, AP1AR, AP1G1, AP2B1, AP3B1, AP4E1, APC, APOOL, APPBP2, APPL1, AQR, AREL1, ARF6, ARFGEF2, ARHGAP11B, ARHGEF12, ARID1A, ARID1B, ARID2, ARIH1, ARPP19, ASCC3, ASH1L, ASXL2, ATE1, ATF2, ATF7IP, ATMIN, ATP2A2, ATXN10, ATXN1L, ATXN7, AVL9, BAG4, BARD1, BAZ1B, BAZ2A, BBX, BCL2L13, BCLAF1, BDP1, BET1L, BICRAL, BIRC6, BLOC1S6, BLTP1, BLTP3A, BMP2K, BOD1L1, BPTF, BRD1, BRD2, BRD3, BRIP1, BROX, BRPF1, BTAF1, BTBD1, BTBD7, BTN2A1, BTRC, C12orf43, C1orf174, C2CD3, C5orf24, CAMSAP1, CAND1, CAPN7, CAPRIN1, CARNMT1, CASP8AP2, CBLL1, CCDC47, CCDC93, CCNDBP1, CCNI, CCNT1, CDC42BPB, CDK12, CDK8, CELF1, CEP104, CEP350, CEP76, CEP97, CFAP97, CHAMP1, CHD2, CHD8, CHD9, CHM, CHTF8, CHUK, CLASP1, CLCN3, CLOCK, CLPX, CLTC, CMTR2, CNNM4, CNOT1, CNOT6, CNOT9, COG8, COX10, CPSF2, CPSF6, CPSF7, CPT2, CRAMP1, CREB1, CREBBP, CRTC3, CS, CSDE1, CSNK1G1, CSNK2A3, CTDSPL2, CTNNB1, CTNND1, CTR9, CUL3, CUL5, CYB5R5, CYFIP1, DAZAP2, DBR1, DCAF1, DCAF12, DCAF17, DCAF7, DCLRE1B, DCP1A, DDB1, DDI2, DDX19A, DDX21, DDX23, DDX31, DDX3X, DDX46, DDX5, DDX6, DENND4A, DENND4C, DENND5A, DET1, DHX15, DHX29, DHX33, DHX8, DHX9, DIP2B, DIS3, DIS3L, DLAT, DNAAF5, DNAJA3, DNAJC13, DNAJC16, DOCK7, DOCK9, DOT1L, DPP8, DYNC1H1, DYNLL2, DYRK1A, E2F4, EAF1, EARS2, ECPAS, EDEM1, EEF2K, EHMT1, EIF3A, EIF4G2, EIF5, ELAVL1, ELF1, ELF2, ELOA, ENTPD4, ENTPD5, EP300, EPC1, EPC2, EPG5, ERCC3, ERCC4, ERCC6L2, ERN1, ESYT2, ETF1, ETV3, EVI5, EXD2, EXOC6B, EXOC8, EYA3, FAF2, FAM13B, FAM161B, FAM168A, FAM168B, FASTKD2, FBXL3, FBXO34, FBXO38, FBXW11, FBXW2, FCF1, FEM1A, FEM1B, FIP1L1, FKTN, FLCN, FNIP1, FNIP2, FNTB, FOXJ3, FRRS1, FUBP1, FUBP3, FYCO1, G3BP2, GABPB1, GANC, GAPVD1, GART, GAS2L3, GATC, GBF1, GCC1, GCN1, GEMIN5, GGNBP2, GID4, GIGYF2, GLE1, GLUD2, GLYR1, GMCL1, GMEB1, GNA11, GNL3L, GOLGA1, GOLGA3, GOLM2, GOSR1, GPATCH2L, GPATCH8, GPHN, GPR107, GSK3B, GSPT1, GSTCD, GTF2A1, GTF2H1, GTF2H3, GTF3C3, GTF3C4, GTPBP1, HACD2, HACD3, HASPIN, HAUS2, HBP1, HCFC1, HEATR1, HEATR3, HEATR5A, HECTD1, HECTD4, HELB, HELZ, HIF1AN, HIP1, HIPK3, HIRA, HIVEP1, HMG20A, HMGXB4, HNRNPM, HNRNPU, HSPA8, HTT, HUWE1, IARS1, ICE2, ICMT, IDE, IKZF5, INCENP, INIP, INO80D, INTS14, INTS2, INTS6, INVS, IPMK, IPO5, IPO7, IPO9, IPPK, IREB2, ISG20L2, JKAMP, JOSD1, JRKL, KANSL1, KAT7, KBTBD4, KBTBD7, KCTD18, KCTD20, KDM3B, KDM5C, KDM6A, KHNYN, KHSRP, KIAA0586, KIAA1958, KIF13A, KIF2A, KIFBP, KLHDC10, KLHDC2, KLHL11, KLHL20, KLHL23, KLHL27, KLHL28, KLHL9, KMT2C, KNL1, KPNA3, KPNA6, KPNB1, L2HGDH, L3MBTL2, LARP1, LARP4B, LARS1, LARS2, LATS1, LCOR, LEMD3, LEO1, LEPROT, LIG3, LIMD1, LIN52, LIN54, LMBRD2, LMTK2, LNPEP, LNX2, LONP2, LRCH1, LRCH3, LRIG2, LRPPRC, LRRC57, LRRC58, LRRC8B, LUC7L2, LUZP1, MAML1, MAML2, MAP2K4, MAP3K2, MAPK1, MAPK14, MAPK1IP1L, MAPK6, MAPK8, MAPKAPK5, MARS2, MARVELD2, MAT2A, MBD1, MBLAC2, MCMBP, MDN1, MED13, MED13L, MED14, MED17, METTL14, METTL2A, METTL2B, MEX3C, MFAP1, MFAP3, MFN2, MGA, MIDEAS, MIEF1, MIER3, MIGA1, MINDY2, MINK1, MKLN1, MLH3, MMGT1, MON1B, MORC3, MOSPD2, MPHOSPH9, MPZL3, MRPL49, MRTFB, MSI2, MTF1, MTMR1, MTMR4, MTMR6, MTO1, MTX3, MYCBP2, MYO5C, MYO9A, N4BP1, N4BP2, NAA15, NAA25, NAA35, NAF1, NBPF1, NBR1, NCBP1, NCOA2, NCOA6, NCOR1, NDC1, NDE1, NDST1, NDUFS1, NEK4, NEU3, NFKB1, NFRKB, NFX1, NHLRC2, NIPA2, NLN, NOA1, NOL9, NOM1, NOP14, NOP9, NOTCH2, NPAT, NPEPPS, NPTN, NR2C2, NSD1, NSF, NUFIP2, NUMB, NUP133, NUP153, NUP155, NUP160, NUP188, NUP205, NUP58, NUP98, NXF1, OCLN, ORC2, OSBP, OTUD4, OXSR1, PABIR1, PACSIN2, PAFAH1B1, PAFAH1B2, PALB2, PALS1, PARD3B, PARG, PARP4, PAXIP1, PBRM1, PCNT, PCNX1, PDCD6IP, PDE12, PDP2, PDPK1, PDPR, PDS5A, PDS5B, PEX12, PEX26, PGAM5, PGM2, PHAF1, PHAX, PHF12, PHLPP2, PHRF1, PIAS1, PIAS4, PIGG, PIGN, PIGO, PIGS, PIK3C2A, PIK3R4, PIKFYVE, PJA2, PLAA, PLBD2, PLEKHA7, PLEKHB2, POFUT3, POLD3, POLDIP3, POLE3, POLG, POLH, POLR1A, POLR2A, POLR2B, POLR3B, POLR3E, POM121, POM121C, PPAT, PPIP5K1, PPM1A, PPM1D, PPP1R12A, PPP1R8, PPP2R5E, PPP4R2, PPP6C, PPRC1, PPTC7, PRDM10, PRKAR1A, PRKAR2A, PRKDC, PRMT5, PROSER1, PRP4K, PRPF40A, PRPF8, PRR11, PRR14L, PRRC1, PRRC2B, PSEN1, PSMD5, PSME3, PTCD2, PTCD3, PTPN1, PTPN11, PTPN9, PUM1, QNG1, QRICH1, QSER1, QTRT2, R3HDM1, RAB14, RAB35, RAB3GAP1, RAB5C, RAD23B, RAD50, RAD54L2, RALGAPA2, RAPGEF1, RAPGEF2, RAPGEF6, RASA1, RASA2, RBAK, RBBP4, RBBP5, RBFOX2, RBL1, RBL2, RBM12, RBM14, RBM15, RBM15B, RBM18, RBM23, RBM26, RBM27, RBM33, RBMXL1, RBSN, RCAN3, RCBTB1, RCHY1, RCOR1, REL, REPS1, REST, RFC1, RFFL, RFWD3, RFX7, RGP1, RHBDD1, RHOT1, RIC1, RIC8A, RIF1, RMDN3, RNF111, RNF168, RNF169, RNF19B, RNF20, RNF34, RNF38, RNF4, RNMT, ROCK1, ROCK2, RPAP1, RPL7L1, RRAGC, RREB1, RSBN1, RSBN1L, RSPRY1, RTF1, RTL6, RUNDC1, SACK1G, SART3, SBNO1, SCAF11, SCAF4, SCAF8, SCAMP2, SCYL2, SDE2, SEC23B, SEC24A, SEC24B, SECISBP2, SECISBP2L, SERINC5, SETD1B, SETD5, SETX, SF1, SF3A1, SF3B1, SF3B3, SHPRH, SIK2, SIN3A, SKIC3, SKIC8, SLC12A6, SLC25A40, SLC30A5, SLC30A6, SLC30A9, SLC31A1, SLC35D1, SLC38A7, SLC67A2, SLC71A1, SLK, SLTM, SLX4IP, SMAD2, SMAD4, SMARCA5, SMARCAD1, SMARCC1, SMC1A, SMCR8, SMG1, SMG8, SMURF2, SNRNP40, SNX1, SNX12, SNX18, SNX19, SOCS6, SON, SP1, SP2, SP3, SP4, SPAG9, SPECC1L, SPEN, SPG11, SPOPL, SPPL2A, SPRTN, SPTY2D1, SRFBP1, SRPK1, SRRM1, SRRM2, SRSF1, SRSF10, SRSF2, SRSF7, SSH1, STAG1, STAG2, STRIP1, STRN, STT3B, SUN1, SURF4, SYNCRIP, SYNJ2BP, SYNRG, TAB2, TAB3, TADA2B, TAF1, TAF5L, TAOK1, TASOR2, TBC1D14, TBC1D15, TBC1D5, TBP, TCAF1, TCEANC2, TCF20, TCHP, TECPR1, TERF2, TET3, TEX261, TGFBRAP1, THRAP3, TIRAP, TJP1, TJP2, TM9SF2, TMEM170A, TMEM184C, TMEM245, TMEM33, TMEM87A, TMOD3, TMX1, TNFRSF10A, TNKS2, TNPO1, TNPO3, TNRC6B, TOB2, TOPBP1, TOR1AIP2, TOX4, TP53BP1, TPP2, TPR, TRA2B, TRAF6, TRAPPC10, TRAPPC11, TRAPPC8, TRIM26, TRIM32, TRIM35, TRIM37, TRIM44, TRIM56, TRIP11, TRIP12, TRMT2B, TRPM7, TRRAP, TSLIG3B, TSPYL1, TSR1, TSTD2, TTBK2, TTC5, TTF2, TUBGCP3, TUBGCP4, TUBGCP5, TUT4, TXLNG, UBAP2, UBE2G1, UBE2K, UBE3A, UBE3C, UBN1, UBP1, UBQLN1, UBQLN2, UBR1, UBTF, UBXN2B, UEVLD, UGGT1, UHMK1, UNC13B, URB1, URB2, USF3, USP10, USP12, USP19, USP24, USP3, USP37, USP38, USP42, USP47, USP7, USP8, USP9X, UTP14C, UTP15, UTP25, VANGL1, VAV2, VCP, VEZF1, VEZT, VHL, VPS13B, VPS13C, VPS26C, VPS33A, VPS36, VPS4B, WAC, WASL, WDR20, WDR26, WDR3, WDR31, WDR36, WDR44, WDR55, WDR7, WIPF2, WWP2, XIAP, XPC, XPO4, XPO7, YAP1, YIPF6, YLPM1, YME1L1, YTHDC1, YWHAG, ZBED3, ZBED4, ZBTB1, ZBTB11, ZBTB14, ZBTB26, ZBTB33, ZBTB40, ZBTB43, ZBTB5, ZBTB6, ZC3H4, ZC3HAV1L, ZCCHC2, ZCCHC4, ZDHHC20, ZDHHC21, ZDHHC3, ZDHHC7, ZFP64, ZFP91, ZFX, ZFYVE9, ZKSCAN8, ZMYM1, ZMYND11, ZNF106, ZNF12, ZNF121, ZNF134, ZNF143, ZNF148, ZNF207, ZNF234, ZNF236, ZNF24, ZNF28, ZNF281, ZNF318, ZNF319, ZNF347, ZNF37A, ZNF398, ZNF407, ZNF426, ZNF430, ZNF432, ZNF445, ZNF468, ZNF500, ZNF510, ZNF543, ZNF550, ZNF551, ZNF592, ZNF609, ZNF616, ZNF619, ZNF623, ZNF625, ZNF641, ZNF669, ZNF678, ZNF689, ZNF701, ZNF710, ZNF746, ZNF749, ZNF765, ZNF791, ZNF8, ZNF800, ZNF827, ZNF844, ZNF845, ZNHIT6, ZRANB3, ZSCAN22, ZSCAN32, ZXDA, ZXDB, ZZEF1
